Paper: PMC12677524
Source: Rummagene, which extracts columns of genes from supplementary tables. Genes are given as human symbols even where the study used another organism, and not in the table's order.

Column: 0066-782x-abc-122-09-e20240847.nxml-Tabela_2-Gene; 0066-782x-abc-122-09-e20240847.nxml-Table_2-Gene
Genes (18): OTOF MAP4K4 SRRM1 ZNF45 ATG13 EPB41 SIRPB1 CCR3 PBRM1 SLC39A9 P2RX5 ABCA7 ZNF445 ALG13 KHSRP HLA-DRB4 CDC27 MEF2C
